Paper: PMC2975649
Source: Rummagene, which extracts columns of genes from supplementary tables. Genes are given as human symbols even where the study used another organism, and not in the table's order.

Column: 1756-0500-3-264.nxml--Gene_symbol
Caption: by GLL-PC in more than 20% of the training sets are listed in Table **1**  Most frequently selected genes by GLL-PC during cross-validationEIF2S1TPPP3ZNF91RBM3GPR97TRAK2ATP5SCD24
Genes (8): ADGRG3, CD24, DMAC2L, EIF2S1, RBM3, TPPP3, TRAK2, ZNF91
